Paper: PMC3438056
Source: Rummagene, which extracts columns of genes from supplementary tables. Genes are given as human symbols even where the study used another organism, and not in the table's order.

Column: 1471-2180-12-175.nxml--Unnamed_0
Caption: extensively studied and reviewed as a valid in vitro model for H. pylori interactions [**1**]  Ten most up- and 10 most down-regulated genes in AGS cells in response to the infection with the different strains ofH. pyloriTargetIDIL8S100A3KRT17LCP1SERPINB2RND1ACTG2SPOCD1RASD1PLAURRPP40RRS1CABC1ZNF239SLC1A3SOX2LOC91461FGD3ATF7IP2DKK1
Genes (19): ZNF239, SPOCD1, COQ8A, RPP40, SERPINB2, SOX2, DKK1, PLAUR, LCP1, FGD3, ATF7IP2, KRT17, RND1, CXCL8, SLC1A3, RRS1, S100A3, RASD1, ACTG2
